Paper: PMC3983682 (part 1 of 2)
Source: Rummagene, which extracts columns of genes from supplementary tables. Genes are given as human symbols even where the study used another organism, and not in the table's order.

Column: embj0033-0648-sd9.xlsx-Quantified_in_3_experiments-Gene_names
Genes (2146): PAFAH1B1 RPL10A BCLAF1 RPS4X MKI67 MYO1G MITD1 AP3B1 POLR2H ARFGAP3 SCD RBM15B CLPTM1L IPO9 WRN GOT2 EXOC1 DAZAP1 POR NOL6 GMFB RNGTT DNM1 RPL23 EIF4A2 ISY1 NOP58 CHTF8 PIN4 FAM120A FANCI EXOSC1 SPTAN1 SMG1 NUDC P4HB NOC4L GTPBP4 POLR2J2 URB1 SMC5 MEF2C FDFT1 NAPB ZNF639 RANBP9 TMPO HMGCR FUT8 TCF20 SNX1 DHFR ELF1 CLTCL1 PPM1A PDCD10 MORC2 PLAA ACTR2 BCAS2 CDC37 ANKRD52 ARID4A ZC3H7A CDC20 NANS NIPBL KDM4A PPP1R12A PRDX3 POLR1E BUD13 CNOT2 LRRC59 NGLY1 POLH GPATCH11 ILK IMMT HMBS NUP50 DDX43 HNRNPAB AGFG1 HAT1 DCTN1 NIFK DARS1 SURF4 IARS1 BEND3 MEMO1 COPS4 ZFX KCTD12 FANCB EIF3B UTP15 UPRT ARHGEF6 WTAP HCLS1 SNX9 QKI CTDP1 NCDN KPNA1 RPS6 RBMX2 ERH CCT5 WDR12 ARL1 ATP13A1 CHAF1A CENPC HPF1 UTP3 NCAPD3 GSTO1 RPL13 TCEA2 MAT1A UBR1 GCN1 ANXA11 IDH1 ELP3 RPL4 SMARCA2 C1orf74 TSLIG3A PSMB1 SUDS3 TKT PDIA3 KPNA3 WDR70 ASCC2 PSPC1 IDI1 APLP2 ZBTB7A PDIA6 GAPVD1 PPM1G LARP7 ERCC6L ATL2 CDC73 CYLD RRP12 WASHC5 TBCE UHRF2 CDK9 MVD UFD1 TPRKB CPSF4 RPL37A KLC4 USP28 ACTR5 GMPPB TDP2 BRD7 LMNB1 ZNF512 MOB1B SCAF8 ECT2 OSBPL10 RPL35 DOCK10 CLIP1 POLR3B TRIP13 MYBBP1A PPP4R3A ASAP1 LDHB GPN1 DBNL GMIP KYAT3 PCF11 NSDHL GRB2 WDR4 YAF2 TMA16 LSM6 DHX15 HDHD3 SNX12 VIPAS39 TAF5L MAD1L1 PRMT7 DNAJC9 QRICH1 PSMC1 NOL11 ZRANB3 MIOS PCMT1 PELO PSMB3 INTS8 PRKAA1 TLN1 NSMAF DOHH RPS2 RPL9 PRPF6 RPA2 KIF15 ANAPC1 ASH2L RILPL2 TIAL1 ITSN2 TARS1 RPL7A MYC UBE3C ANAPC4 NARS1 PSMB2 RBMX ATRX CIAO1 PDCD6 DDX47 INTS2 NOP56 EMG1 GOLGA2 ERP44 STAU2 CELF2 PDCD2 INTS9 WDR76 RAD54B RRP9 QDPR DLGAP5 DERL1 USP16 TERF2 UBE2I HDAC10 PPP4R1 DDX3X FXR1 GAK DDX42 BCAT1 NSMCE4A CSDE1 ARHGAP31 CDK7 MYH10 RPS16 WDR3 TARS3 RPL10 CZIB RSRC1 NKAP NCF1 TTC14 CDK11B PKM ATP6V1A STT3A KHSRP NUP62 SMC1B GCLM CYP51A1 EIF4E2 KARS1 MYBL2 API5 FLI1 RFTN1 PICALM THAP11 WDR36 RPS19BP1 POLA1 GPSM1 COPB2 TFRC PHF3 ARCN1 MAP2 MCM6 GLRX3 EIF2B4 LSG1 CBL POLE3 ADRM1 ITPR3 GSR DPP9 CENPN PSMB5 BZW2 HMGB2 DNAJB6 TRMT2A TSLIG3B HDAC2 ACACA PPID EIF3M IMPA1 TMX3 KPNB1 TUBGCP2 NACA2 STRIP2 SRSF7 CPNE3 NFATC3 UTP6 NHEJ1 VIM CCNB2 PABPC1 COG2 NHP2 USP9X SF3B5 RPA3 MVP PABPC1L CIRBP COPS7A DCTN4 MYL6 DCAF1 PRPF19 UBE2J1 WDR18 RAD54L2 CHMP4B MBNL1 MTA3 EEF1D EPC2 DSCC1 ACAP2 CEBPZ EBAG9 CNOT1 POLR1B PRKDC USP13 GNL3 L3MBTL2 ZNF384 MATR3 PPIL2 METTL16 DTL PTPRF CDCA8 NIBAN1 TAF4 DHX29 PPP6C ZC3H11A MNAT1 CHTF18 DSTN YWHAG GTSE1 FOXK1 LEMD2 BLM SCAPER CAB39 PLS3 TPI1 UFL1 IMPA2 ABCF2 PIP5K1A ELOA DHX38 MIB2 RASA2 ATAD5 CDC40 ARNT SLC25A6 ACTN2 FLII CWF19L2 GTF3A CRNKL1 ANP32B SPEN HMG20A GBA2 PHPT1 HSPA8 NPM3 INTS4 PAK1IP1 CHD1L ZMAT2 HS2ST1 ARPC3 SHARPIN EDC4 TEX30 RTCA TIMCC COMT NELFA UBQLN1 LEO1 RBM22 FIP1L1 PSMD10 MED23 TERF1 SERBP1 LSP1 ANKRD40 NQO1 IRF8 DRG2 PHF5A CIZ1 C9orf78 REXO2 DDX21 EIF4A3 YRDC BCCIP TRMT6 CASP8 RBM12B PARP1 RPE CYFIP2 HMGB3 PPIE INTU WDR77 YTHDC1 RPL14 WDFY4 NKRF IMPDH2 COG6 ANKFY1 RBM27 SMARCC1 GLYR1 WDHD1 RPL21 POLDIP3 EIF3J NCOA7 XYLB CCT6A RPS6KA3 SCLY ARIH2 TRAPPC3 FUBP1 ARID2 PRKAR2A NUP88 KHDRBS1 EDC3 RABL3 PRP4K PAICS HTATSF1 ADNP MYO1C MTPN NUMA1 UCHL5 TAF2 TSEN15 AATF AP1G1 STX7 HSPA5 SEC31A MAN2A1 HP1BP3 BRPF1 HNRNPK SCIN MRPL17 RTF1 YWHAB PGD DNAJA4 RRP7A DDX46 GPHN RBL1 BPTF EDF1 NUP188 CNOT6L TXNL1 LMF2 INCENP NUP98 EIF2S2 ARHGAP17 OSBPL9 METAP1 MLH1 FTSJ3 ATR RPL27A IREB2 PRDX1 ZNF281 DNAJC8 CTPS1 PARN SRSF1 EIF4ENIF1 PPM1B HADH SIRT6 RAP1A DMAP1 SMARCD1 RPSA KIFC1 TUBGCP3 SLK FKBP3 FANCD2 SART3 CLINT1 TALDO1 RFC2 MED27 TXN AP2B1 DDOST DIS3 ARGLU1 POLR1F SURF2 KIDINS220 MLLT10 RANGAP1 LANCL1 OGA RPL23A ZNF830 AIMP2 CTR9 TRAPPC8 CASP3 YLPM1 MFAP1 WIZ NUP58 RAP1GDS1 SLC16A1 SPOUT1 NPEPPS HNRNPU TRA2B RPS11 MTA1 DOCK7 PHF14 AHCTF1 PPP1R8 EPRS1 FBXO3 HACD3 NUDT21 MAK16 CRYZ LYAR MPHOSPH6 POLR3E TERF2IP CPSF6 MORC3 MTDH EIF3H ELAVL1 SENP1 ELOC SCAF4 ALG12 LARP1 PMS2 IGF2BP3 PSIP1 ORC5 RBM5 DEF6 ACO2 DDB1 THYN1 PBK WASHC4 RPL27 USP25 NACC2 HNRNPM PUS1 TBL1X DECR2 PUM1 TAF9 CAND2 PTK2 RIOX2 NUP133 RFC1 TLK1 CCDC12 PPIL4 CHML UROD ARMC1 CDK10 TWF2 WDR43 TIGAR RPL22 ARHGDIB KDM6A GPR22 CDC45 NASP NUP155 AAAS CLK4 BRCA1 CNTNAP1 FRG1 MAPK14 SMCHD1 SETD7 KTN1 LUC7L RBM45 FAM76A AHCY TUBGCP4 VPS4B FNBP4 UBR7 PWP1 CAPRIN1 MED15 DNM1L RFC4 THUMPD1 PPME1 SEH1L GABPB2 BPNT1 APBB1IP ENO1 PSMD12 TM9SF4 OGT GRSF1 DOP1B SNAP29 EIF3F FYTTD1 SIN3A NAA50 CENPA RAD21 ARID1B MAP2K1 GOT1 RIOK2 HSP90AA1 AKTIP ORC2 ZCCHC8 PTPN1 TRMT1L HMMR SEC13 RPLP1 UTP4 COG8 COPE ARFGEF1 WDR47 SFSWAP CAPZB VKORC1L1 PAXIP1 AKR7A2 SBNO1 RIF1 MAPRE1 SNX27 PSMD2 GMPS MYD88 WDR48 AKT3 ABCF3 KDM5A MAGOH RNF123 RPRD1B MGMT RPS3A PPP2R5C DNAJC13 EWSR1 IL16 PSMA4 NSUN5 EIF3D RABGAP1L RBBP4 HGS LRWD1 BLMH GSK3B LIG1 ATAD3A LUC7L2 EEF2 PRPF38A SAP130 NUP210 MYL12A RPP14 MEF2D NHERF1 WDR5 FBXO38 PREX1 CHD9 PSAT1 NSFL1C TCERG1 CCDC50 RPL5 SRSF3 SNRPB HADHB PSMD1 TRIP12 ALYREF TRAPPC9 TOPBP1 ARFGAP2 ITPR2 ACTR6 CCNK HSPA1A UAP1 AP1S2 ANKRD28 ATAD2B NUDCD1 DDI2 SRRM1 SF3A3 SNIP1 GEMIN8 RNASEH2B HSPD1 INF2 CASP6 NCOA2 SRP68 RABGGTB ECI2 NAF1 MELK DCP1A RUFY3 DNAJA1 HDLBP RSU1 OAT PYGL XPO5 SNRNP27 NBAS SLTM TOP2A DDX5 CDC23 GLE1 EIF2S1 NSUN2 SLC4A1AP RAVER2 DDX17 RBBP6 RLF LDHA HDAC3 TFIP11 NCOA5 XPO6 RPL15 ANXA6 PLK1 COPS7B RUVBL1 UHRF1 LIN9 RPP30 STRBP LLPH AMH TFCP2 TRIM33 SDAD1 GOSR2 FKBP4 ORC3 EIF2A CLIC2 NCAPH2 NUP205 DDX18 PSMC6 SEC24D HNRNPA0 SMU1 PUS7 ATP2A2 XPOT FOXP1 RAE1 DDX52 TSR1 ADAR PPIG CRLF3 TP73 PHB1 DDB2 RELA DIMT1 TM9SF3 SRSF4 DCPH1 MAP2K4 CAMK2D PRPF40A PPP6R2 CKAP2 TLN2 UTP23 POLD3 RBM26 PA2G4 NUDT16L1 MKLN1 MOSPD1 NMRAL1 NUCB2 INTS12 VBP1 NAA38 GNL2 NOP2 HECTD3 AHSA1 SPTY2D1 TAF15 CYB5A COPS3 OSBP2 NUP37 SRSF11 MTHFD1L ATXN2 TASOR2 UTP20 RPL7L1 UAP1L1 PRKAR1A UNG AP1M1 DHRS7 PRDX4 RPS17 MYO9B SRBD1 PIK3R4 KPNA4 NOC3L ARF1 HEATR5B CCNB3 ARHGAP45 LARP4 PGAM1 LRBA GANC MDH1 SUGT1 PPP1CC THAP12 SEC23A INPP5B COPS5 MSH6 HNRNPH1 LSM4 AP2M1 LONP1 RAB3GAP1 ANP32E SEC24B NTMT1 SCCPDH PTGES3 ZRANB2 SEC24A HCFC2 JMJD6 ZNF326 CKAP5 CELF1 PSMC3 ACO1 MED14 NCAPG PTPA RAB10 NOL10 PSMD9 BAZ1A RPS12 EIF4H CBR1 MTF2 ESF1 TRABD CAPZA2 PIK3AP1 SBDS URB2 RPS13 BABAM2 H1-10 HNRNPDL TRAP1 YY1 RIPK1 SMC2 TMED10 RMND5A DDX55 MCM5 PUS3 XPO1 ADSL HMGCS1 SON NUCLEOLIN PCM1 EP300 MTMR14 ANAPC10 CSTF3 USO1 DNAJC17 CNBP CD44 RPL8 PPP4R2 GIT2 GTPBP1 BRD2 PIK3CG HIP1R SKIC3 NUDCD3 RCOR1 VPS53 LANCL2 BDH1 LIMD2 CTBP1 PRKCD DDX10 RBM6 ELAC2 PTPRC PPP2R5D INO80 CRKL TTC27 PRPF4 UBXN4 TARDBP UTP18 RPS3 PITPNM2 SASS6 DKC1 IPO7 VRK1 PNO1 NOL12 NUP85 ZRSR2 RPS24 GATAD2B INTS1 CCNA2 PCID2 CWC27 DDX24 PRKACB PSMA3 TOR1AIP1 HSD17B4 ITPR1 RNASEH1 TEX10 ARHGAP24 RNH1 RRP1B ANKMY2 UBE2H ACOT7 EIF2S3 PRC1 MLF2 SFPQ IKZF1 UBE2K DNMT1 LARP4B DDX39B DSN1 MCRS1 LTA4H NUP210L RAD51 EIF4E RCC2 HNRNPH3 RPS15A WDR37 RBM19 SWAP70 MTMR1 SRFBP1 LYPLAL1 RPL35A DGCR8 PSMD3 RPN1 PCNA ACTR1A CWF19L1 MCM3AP DCAF13 ADSS2 HSP90B1 HSPE1 AKAP8 KIF23 ADPRS RBM39 GPD1L PHF10 DCPS TMEM214 SAMM50 TIPIN UBFD1 NUSAP1 CPSF3 POLR2B RWDD1 ZC3H6 ARF6 NOC2L LAS1L U2SURP TPX2 TCEA1 TSLIG1 VEZF1 ETF1 CAPZA1 KRR1 FOXO1 MAPRE2 EBNA1BP2 ING5 ZW10 TPTE THADA SRSF10 IKZF3 VPS16 DCUN1D5 USP19 UBN2 ANKRD10 XPNPEP1 MVK SMAP1 APTX CBLL1 RNF2 PTBP2 AK1 CDV3 LSM14A DDX31 METAP2 SNU13 CHURC1 INTS15 TK1 DHCR24 STAMBPL1 SPC25 SKIC2 YARS1 YWHAZ CHERP SASH3 SSRP1 UBA7 ACTN1 HTT ADH5 ADK TRMT61A RPL18A STRAP AQR G3BP1 MED17 MCM3 NCAPD2 GTF3C1 NAP1L1 DCK LMNB2 GBF1 TACC3 IPO11 HDAC8 NSD2 MMS19 TOP3B INO80C PMPCA IK UBE4B PGM3 MED12 RALGAPB MAPK1 DNTTIP2 MACROH2A1 VIRMA SH3TC2 ARPC1A NUBP2 DNAJC11 SARNP PSMA5 SMARCB1 SMARCA5 SSB PHF6 ACP1 GTF2E1 MCM2 DHX37 UCHL3 ABCD3 ORC1 UBXN7 PTPRE GLT1D1 EZR UMPS EMSY PFN2 PSPH PTPN6 SMC3 SPAG9 SNX3 RPL26 ACOT8 RFX2 ATP13A2 HK1 DHX33 SSR1 RPL12 SP3 ARIH1 SUMO2 POLB DDX27 VCPIP1 PACSIN2 STAU1 CCDC137 THOC1 CPSF2 HSP90AB1 BLNK HSPA4 GTF2H1 FDPS TOP2B CAD ERCC5 NKTR SNRPF NEIL1 PAFAH1B2 NUBP1 FUBP3 SOD1 COG4 RFC3 CANX SEC31B NOP14 PSMD5 RPS8 RBM25 NAT10 MOCS3 PTRH2 PDCD11 NUP214 AP2A2 CWC15 RTCB IPO8 BRD4 EVL ARMH3 RPL11 GFPT1 SAR1B RANBP3 RCL1 VPS36 SREK1 EXOSC2 EIF2B3 TPM1 DST XRCC5 PPP2CA NEK9 DHX36 PSMA1 DUS1L ABCE1 CREB1 BRIX1 CORO1C NDC1 GEMIN5 POLE2 HDAC1 PSMF1 GRK2 QTRT2 TBC1D15 PREP DHX35 PRCC MPHOSPH10 TOMM70 POLR2E DBR1 EFTUD2 CCDC86 BID CLP1 SMARCD2 DNAJC7 SNRPE USP1 EIF4G3 RANBP1 SURF6 ACTR3 PFDN1 GTF2E2 NPM1 GSPT1 STAT1 NOLC1 RBM7 FH DDX20 ATG7 BIRC5 EIF1AY PTPN11 MTREX SQLE RAB5C LASP1 USP48 VRK3 LACTB2 ST13 HDGF FAM91A1 SNRPA1 RPAP3 TAF5 LONP2 BTK STEEP1 TUBA8 RSRC2 BZW1 DDX49 GMPR DLD DDX19B RBBP7 HPRT1 SMC4 PLRG1 DNPEP HIRA PSMC2 SLC7A5 DYNLL2 DDA1 TUBA3E ARFGEF2 TTLL12 RCSD1 LPCAT3 ALDOC SPTLC2 DDX41 VPS29 KDM1A USP10 WBP11 RPS21 SCP2 POP1 MORF4L1 FHIP2A LSS CSTF1 INPP5D SCFD1 CHD5 CCT2 KMT2A FSAF1 ANKRD17 MAFK CCDC47 XPO4 ZNF593 ALG2 DUT ACAA1 CACTIN VPS33A PSMD6 TDP1 RNF126 TBL3 CHD4 RPL36 ACLY EXOSC10 UTP14A BTAF1 MPG RPRD2 COPA PAPOLA PSME4 PABPC4 UGGT1 GEMIN4 FCF1 NFKB1 BUD31 PPP2R2A YEATS2 RPAP1 SPG21 REPS1 DHX30 EXOSC9 NSF KNSTRN SAFB2 CSRP1 SUV39H2 HNRNPLL BRAT1 MAP2K3 SUZ12 SMARCAL1 SNAP91 UPF2 ZMYND8 NUP107 EIF5 ARHGAP1 AP2S1 GPALPP1 YBX1 AP3D1 DIAPH1 CBX3 SEPHS1 CSE1L TRRAP PMS1 NSA2 KNTC1 EED PAPSS1 WDR90 RBM34 INTS6L KIF11 POP5 PPA2 SHCBP1 ACTN4 SRP54 EPS15 DUS3L SETD6 CDK13 SEC23IP TPR SF3B3 TMCO1 RACGAP1 NPEPL1 SHC2 ANAPC2 COPG2 LYPLA2 LDB1 PGP BANF1 CCZ1 PPIB LBR UBE2L3 NCBP2 LSM3 BRD9 UBR4 TXNRD3 PI4KA PTP4A2 RNF20 MDN1 PPIA FANCA SOAT1 CENPI NUP54 EIF5A CDC27 GTF2F2 EXOSC3 PIAS2 RAB8B NUP42 MDH2 VAC14 NOL8 XPO7 DPH6 PPWD1 AIMP1 RRM1 GRK3 RPS14 PEBP1 NOP16 LRPAP1 CSNK1A1 RPS10 OGFOD1 CSK COPS2 AARS1 DNAJC2 VPS33B SPART KPNA2 OLA1 ARHGAP15 SMS GABPA WAPL TAF7 PSMA7 VPS39 EIF5A2 WARS1 DNAAF5 ZC3H13 PGRMC2 BRMS1L CCT7 NUS1 GBE1 MED1 KIF5C NOM1 STMN1 SMNDC1 ORC4 RERE RAN LYN SHMT1 BOD1 RPN2 NUFIP1 HSD17B7 FASN RPP40 BMS1 YWHAE HNRNPR PGM1 NDC80 USP47 CLTC CSTF2 NT5C2 AP1B1 TP53BP1 AEBP2 PRKCB KBTBD8 LIG3 U2AF1 CUL1 CARS1 ATG3 MED24 SRSF2 ADSS1 TADA3 COG3 CCT8 TUBG1 RPS28 RPF2 PAK2 DDX54 CNDP2 TRMT10A PSMD13 KIF2A BCL6 PPP6R3 PSMG3 PRIM2 HMOX1 NLE1 SAMHD1 MED30 PUM3 SACS ZC3H14 MSH2 UTP11 ARFIP1 PMM2 STXBP1 HEATR3 RBM12 PBRM1 EEF1E1 GLG1 SYNCRIP ZBTB2 HEATR1 PFKL NUF2 CTH RRAGB FARSB N4BP1 TCP1 SACM1L PES1 FARSA ADA ATXN3 SNRNP40 EIF4G1 PPP4R3B CLTA BIN2 UGDH BCL11A SRI AURKA RBM15 ABCC4 NRDC PSME3 ROCK1 RPL7 MPHOSPH8 CENPH ARPC5 LPXN ZNF276 WDR82 RPUSD2 EIF2B1 ZNHIT6 CTU2 PHB2 RBPJ RRN3 RAB2A TTC3 THOC7 FBXO11 FEN1 DCTN2 GFUS EIF3E SLC1A4 BAZ1B UBE2N HSPH1 DTYMK LRPPRC EIF6 EIF3A CWC22 DAPP1 NAP1L4 RPL24 RPL6 ZNF516 HERC4 VPS26A GCLC BCAS3 NONO MED16 SF3B6 VTI1B TTI1 SCRIB CASP2 PAAF1 UBP1 NUP153 FKBP15 SPAST SLU7 DOCK8 KIF20A C2CD2L RPA1 ERCC4 NEDD1 ANKRD44 SEC16A CLNS1A NELFB DYNC1LI2 RAC2 COG7 RACK1 ECD COG5 RPLP0 CAP1 NDE1 GPI GPS1 PSMA2 CDCA7L PNN PPCS SPTLC1 SEC61B TYMS EIF3I CMSS1 FABP5 ELMO1 RBBP5 MYEF2 GTF3C3 RPS23 ZC3H18 DLAT SGO1 PPAT GNE RNPS1 EXOSC7 DNAJA2 BYSL PRPF39 RSBN1L NAE1 CAND1 USP36 GALE NAA15 RRM2 NMD3 EXOC4 PRMT9 KAT7 DIDO1 EPB41L2 SUMO1 RBM14 NUDT1 GAR1 SNX6 AKR1A1 PRKCA AFF4 CTCF ALDH18A1 HECTD1 SEC22B DDX1 KCNAB2 RPS20 TXNDC5 ILF2 TBCD TIA1 FLNB GDI2 AKR1B10 RPP38 ULK3 CHTOP POLR3A COIL VPS35 BRF1 SCFD2 IMP3 NUP93 GOLGA3 STT3B DHRS11 WDR33 PRKD3 TOE1 NIP7 TUFM SET PLEKHA2 MTHFD1 CHAF1B USP4 CDC42 RAC1 PDLIM1 PTBP1 ARPC4 CHORDC1 GART LUC7L3 CDC5L DDX50 NOL7 PSMC5 THOC3 SMARCE1 SSU72 MTM1 REL HNRNPA2B1 CIT PFKP TTC33 EZH2 BUD23 PDIA4 RECQL ATP6V1E1 DDX6 RPS6KB1 PIP4K2A ZFC3H1 CRYM PPA1 TOMM34 DHCR7 GNB1 PDCD4 EMC8 HNRNPD RPS15 INTS7 TPT1 PRPF38B UPF1 CCT4 ZNF143 UBAP2L TBCC FADD POLR1C THOC5 THRAP3 UNC45A PAXBP1 SUGP1 EIF2B2 TRA2A TMEM209 CSNK2A1 AKAP8L ZPR1 KIF2C GATAD2A IKBKB HADHA RDX RPL30 HYOU1 SEC24C TNPO1 CYRIB CTDSPL2 DNAAF10 TUBB4B PRPF18 SRPRA ARID1A DDX51 AGL FAF2 RNMT HSPA4L SNRPB2 TXNDC17 TXNL4A FBXO7 WDR26 PTGR3 TOP1 VAV3 DEK CLASP2 SUN1 PSMD14 DHX40 RSL1D1 GLO1 CENPE KDM3B TAF1A DYNC1LI1 ECPAS POLR2C CYP20A1 FOXK2 EHMT1 ZNF207 POLE PTPN2 PLCG2 CUL3 ACSS2 GNAI2 TLK2 PPIH EIF4G2 CACYBP ESCO2 PSME3IP1 HNRNPA3 METTL13 LEMD3 SRP72 SRSF6 WDR75 PDPK1 PYCR2 CUL4B SF3A1 LIN54 NCAPG2 FBXO22 CTNNBL1 IWS1 SMPD4 NPLOC4 SYK MIF CCAR1 PHF20L1 AKAP9 GGA2 TBL1XR1 ARHGDIA RPL38 ASNS AGPS SMC6 RAD50 ANLN CDCA7 CISD2 INTS13 RRP15 MYG1 PRDX6 UBOX5 PDCD6IP PSMD7 STAT3 USP14 TCOF1 RPL19 PDS5B GOLM2 RPL39 CYB5B GEMIN6 HARS1 AACS KDM2A MRPS5 STK4 RPS25 RAB7A DFFA DOCK2 EIF5B COPG1 OSTF1 MED8 NHLRC2 POLR3F MPP1 SERHL2 SYNE1 PPP1CB THOC2 EXOC2 CLASP1 SPTBN1 MAU2 HELLS NUP35 WDR91 CPSF7 HSPA9 SRSF5 MAP4 PFKFB2 SMARCAD1 BUB3 EXOSC8 COPB1 SNRPD1 NCBP1 FAF1 TRAPPC6B SEC61A1 ACBD3 USP15 CMPK1 CHD2 CHEK1 ZC3HC1 TRIP11 GSTM2 BKGD LPCAT2 OPA1 ATP2A3 GAPDH ANAPC5 MAP2K2 NEUROD6 LARS1 STRN SLC27A4 RSL24D1 CHMP2A TM9SF2 RPF1 ILKAP NOB1 SF3B1 ZZEF1 USP3 RPS7 EMC2 PRMT3 PRPF8 RECQL5 ZNHIT3 LMNA ESD BRWD1 GALK1 SRGAP3 TBCK PLEKHF2 MACF1 SMARCA1 STAG1 MYH9 CCNH MYCBP2 SRPK1 WDR1 SUPT5H USP5 OTULINL NCOR1 CYB5R3 C1QBP FN1 FAM32A BROX CNOT9 INTS6 RAD54L MBD3 IQGAP1 MCTS1 COMMD3 ACAT2 PHIP SNW1 COG1 ACSL3 CFDP1 PPP1R7 ZFTRAF1 IQGAP2 RBM33 VPS51 USP34 INTS10 POLR1A RBM17 SUPT6H UBE2O VIPR1 RAB21 TFDP1 CSNK1D CSNK2B DOK3 RASSF2 USP7 GTF2B CHEK2 PPP2R2D BIRC6 NVL AMACR CDK12 STAG2 DPY30 SRM YWHAQ ATP6V0D1 PSMA6 IAH1 ARPC1B EHD3 RAB1A CIAPIN1 NELFCD TUBB2B RIOK1 SNRNP200 CBFB CUL2 XRCC6 VPS45 PGM2 NUP43 XRN2 INTS11 ARPC2 SNRPD3 XRN1 TNPO3 ACTL6A CCDC6 RARS1 TADA2B EYA3 PDS5A

Column: embj0033-0648-sd9.xlsx-Human_orthologs_and_ICPs-Human_Ensembl_Gene_ID
Genes (1591): ADSL PHF10 STRBP RRP9 DIDO1 PPIG ANAPC1 HADH LARS1 TRA2A RAP1GDS1 DRG1 GMPPB COG6 XRN2 DSTN VEZF1 UBXN7 PPWD1 DEK AFF4 GLO1 VPS29 ZNF516 HMMR EDF1 HIRA CUL2 MCM4 BRD7 GEMIN4 YEATS4 ARPC3 GCN1 COPG1 TASOR2 TXNRD3 NELFA CYB5R3 NAA50 MEF2D DTYMK OTULINL RANBP3 WDR82 CASP6 ANKFY1 CNOT1 DHX37 ECI2 HADHA HS2ST1 XYLB BAZ1B PSMD7 WDHD1 BRD9 AAR2 SCCPDH SFSWAP RANBP1 PGD ZW10 NFRKB SAMHD1 FAF2 ILK SCAF4 CCDC12 TRAPPC9 ARCN1 ZC3H13 CPNE3 PLEKHF2 CNDP2 EFL1 KIF5C SNX12 TXNL4A PABPC4 NSDHL HNRNPM CRLF3 CHD9 TTLL12 PRMT3 TM9SF3 NUP43 PHIP PIAS2 CCNK BUD13 VPS16 ACBD3 PSMF1 NUP50 SRPRA GLRX3 RAB1A UBR1 PPP2CA SMS RPS15A PSMC3 DNAJC13 DOP1B SNAP29 RPS16 EMSY SPOUT1 LASP1 MED23 FAM32A WDR70 TRMT61A HSPH1 PPP4R1 PAICS HADHB KDM2A PTGR3 THOC7 POLE2 RBM5 CYLD ARID2 GBF1 ECPAS PSMA6 GCLM SRSF5 LYPLAL1 LUC7L2 EIF4H SEC24A UBE2K SEC61A1 LYN RPL14 GPN1 G3BP1 PSMD12 PTPN11 EYA3 MNAT1 AHCTF1 UBN2 DNM1L DLAT PMPCA POLDIP3 RAD51 USP14 TIPIN XRN1 TAF5L POLE3 ACTR5 ARL1 NUP37 SRM RRM1 RAB8B XPO6 ACTR6 WDR1 STEEP1 DHX40 MVK BRMS1L INO80C HDAC1 AIMP1 TRIP11 NEDD1 PLAA VPS26A WDR36 ECT2 SART3 DYNC1LI1 FHIP2A PWP1 RAD21 MTM1 IPO8 WDR43 LONP1 DNPEP DUT NCAPD2 GATAD2B PUS1 FEN1 CZIB LSM3 BUB3 KDM1A NSF NUBP2 TOP3B HECTD1 DLGAP5 CANX GPD1L RPL7L1 HNRNPLL PHF20L1 GAR1 RBM12B YLPM1 PRKCA SMC6 GTF2H1 ATP6V1A REL PDCD11 SAR1A POLR1C EIF3F PPP1R12A PHB1 LARP4 MSMO1 RNH1 CENPE SIN3A TLN1 HSPA4L DDX47 CHMP4B GARS1 INTS7 POR STK4 PITPNB CLTA UHRF2 MPHOSPH8 HDLBP SCAF8 RAVER2 ORC4 PAFAH1B2 STAU1 OSBPL9 SMC2 EEF2 TARS1 ZNF276 RSU1 LIN9 BCCIP WDR26 ATP2A2 MCM5 USP28 SRP68 CCDC6 PAK1IP1 CENPH RPS10 RPLP1 ARPC2 DECR2 DSCC1 CHD4 PRP4K LRRC59 PFDN1 MED16 VRK3 RPS14 TRMT6 PFKFB2 MLLT10 DHX33 CHAF1B PDS5B UROD URB2 RNF2 CDC27 NOP14 ILF2 PPP1CB MSH6 AKTIP CAP1 EIF3B ERP44 PPP2R5C PMS2 PRKCB EPB41 GTF2E2 TP73 PPIB STAU2 RPE BRIX1 RBM45 ILKAP SUDS3 ATP13A1 FBXO7 RFC4 RAB3GAP1 PSMD14 MCM2 DGCR8 SMARCD2 NOB1 FDFT1 HDGF NDC1 DDX20 PSME4 NDC80 EZH2 ANKRD17 COIL NOL10 MLF2 SPART GPI COPS5 CCNH CENPN LBR WASHC4 ITPR3 FLII NASP CTBP1 EIF4G3 SEPTIN9 DCTN4 DDX31 GIT2 LRBA COMT CIZ1 HMGB2 DUS3L PES1 PPP1R7 GRSF1 YWHAQ TIA1 NIP7 SF3B5 TPM1 GSK3B DDX1 RAE1 WDR47 AIMP2 NTMT1 PBK H1-10 RAB5C WASHC5 DDI2 PSMD10 EVL DHCR7 SF3A1 MAPK1 CPSF7 RANBP2 PTBP1 ARPC5 UBE3C DDX51 INTS11 UFL1 WTAP SEC23A NUBP1 NSFL1C KNTC1 SRBD1 ERCC6L NPLOC4 EEF1B2 TAF4 TM9SF2 ZC3H7A SAP130 CAPZB RBM25 RRN3 NOP16 SURF4 RPL37A SEC13 FBXO22 PHF5A RPP14 MAP2K1 ENO1 STT3B RIPK1 EIF5B NHLRC2 RASA2 GABPA TLK1 PDCD4 WDR33 KIAA1143 LAS1L ARFGAP2 CCDC47 PRPF39 ANLN IMP3 LARP4B UTP18 ARHGAP1 TRAPPC8 POLR3E SNIP1 L3MBTL2 TPX2 USP24 IMPDH2 COPB2 TM9SF4 MAP2K3 ESD FYTTD1 SENP1 EDC4 NOP2 INTS6 TSLIG3A KDM4A NUCB2 EIF6 COG1 ADNP BRD2 TADA3 PPP6R2 RECQL TFIP11 KMT2A PDCD6IP NDE1 PSMD6 GRB2 CBX3 RPL7 POLE RBM17 INTS14 SGO1 OSBP2 RNMT TUBGCP2 ELAVL1 KPNB1 LTA4H MAK16 PRDX1 TPRKB LIG3 UTP25 RNF126 BRWD1 PRPF38B NHP2 HPRT1 POLR3A TSR1 ARPC1A WRN RANGAP1 ZRANB3 NQO1 EIF4ENIF1 NIFK QTRT2 FABP5 VIRMA MORF4L1 DDOST PPAT NELFCD CLNS1A SMU1 RCOR1 NSUN5 SEC61B NUP35 NAA15 SAP18 SEPHS1 NUP188 GEMIN8 MCM6 CHEK2 TXNDC5 LSM4 RAB7A ZRANB2 MTDH NOP58 KPNA4 CDC20 SPAG9 VIPAS39 TOP2B NAP1L1 PCNA PPM1B CDK12 UFD1 DMAP1 AP3B1 RALGAPB SCD GTPBP1 SMARCAD1 CRNKL1 WDR12 UPF2 NKTR USP1 EIF2S1 AP3D1 CNOT9 HSPE1 DLD YARS1 NEK6 DDX27 COPS3 RPS21 NAP1L4 TMEM209 KIFC1 BROX UAP1 SASS6 RNF20 INTS8 RPP30 NUP54 PARK7 RPL10A DFFA SNRNP40 DIMT1 HACD3 NMRAL1 DNAJC9 DBNL USP3 CASP8 UBE4A MAP2K2 RPF2 SEPTIN11 RBPJ NSL1 NAF1 EPRS1 SARS1 RPS19BP1 SLC7A5 RPS2 FAF1 MAT1A ERCC4 PUS3 PSMC2 RIOK2 FNBP4 TPT1 RABGGTB GNL2 ACAA1 SNRPB2 OGA TDP2 WDR91 IARS1 HMG20A ZNF593 RPL12 EP300 PPIL4 PRPF19 LIG1 CDK9 GBE1 VTI1B PTPA COG5 USP15 CAND2 RPL27A USP34 DSN1 PUS7 LSM14A UFSP2 CLPTM1L DDX24 MAP2K4 GMFB SNRPF FAM91A1 PIN4 ARFGEF2 HSPA14 BABAM2 ITPR2 IREB2 NUS1 BTAF1 AGL SNRPD3 INO80 ARPC1B DCPH1 SRRM1 DDX55 SF3B3 MITD1 YWHAZ SNX1 NUP107 DDX49 KDM4B PLEKHA2 PSMC1 ACTL6A XPOT SPEN LEMD2 WDR3 TBC1D15 NUP93 HSPD1 SRSF3 FSAF1 CRKL RPAP3 SLC25A6 BRD4 HSP90B1 HMOX1 THYN1 GFUS QARS1 PPID GALK1 SEPTIN6 BLM ARMC1 ATXN2 SMAP1 NGLY1 NHEJ1 AGO3 GLYR1 ATR CCT4 POLR2E RSBN1L PTPN2 BAZ1A SLC16A1 HIP1R PRMT9 CCNA2 SQLE PSMD2 SRP72 ING5 TRRAP LMNB2 HDAC2 NCAPD3 TUBGCP4 TAF7 ACSL3 KIFBP SMARCD1 NCOA7 EED ANAPC4 ACOT8 KAT14 TCEA1 LUC7L RPL21 POLR3B COPB1 CUL4B MYO9B CRYZ OSTF1 PRKAA1 PLK1 DCK CYFIP2 UBE2I OPA1 POLR2B AEBP2 JPT2 PTP4A2 TCERG1 CHAF1A ARHGDIA C2CD2L TERF2IP CCAR1 DHRS7 CAPZA1 CENPC EIF3M SNRNP27 WDR4 TOMM70 SPC25 RBM6 LRPPRC EZR DNAJA2 NCAPG2 PUM3 RPL35A MTREX ADRM1 RPS6KB1 UTP23 PSMD3 RAN GMPS SAP30 RBM12 VBP1 EIF5 CDC5L PSMB7 ADPRS SF3A3 CDC73 TLK2 UCHL3 CDCA7L AKR1A1 FASN TPR NUP133 RPA1 DNAJC2 SMARCC1 DPYSL2 FANCA C1QBP FKBP15 ZMAT2 ATG3 ARID1B AQR HNRNPH3 CTNNBL1 CIAO1 PPP6R3 BYSL SACS HDAC3 EHD3 EIF3E RNF123 ARIH2 CTDP1 USO1 ACTN2 SSRP1 THOC1 CAB39 DTL COG4 KNSTRN NCOA2 NFKB1 CSDE1 MED14 POLB ASCC2 DNAJC8 MEMO1 TBCC HSD17B4 CCT2 FARSB HDAC8 PAPSS1 CDK10 ZCCHC8 RLF CREB1 TRABD AKAP8L NUP85 MAD1L1 COPS7B PAXBP1 MAPRE2 FXR1 USP25 GART SOD1 MRTO4 CHD5 PAK2 AP1G1 THOC3 PDIA3 NSD2 KDM3A FKBP4 VAPA PARP1 CFAP20 MED8 PPP4R2 NANS THUMPD1 COPS7A NOL8 RPS6KA3 LANCL2 MCRS1 BZW1 MTA3 SARNP GTF2E1 RBBP7 MED17 KIF11 UBXN4 NEMF RNASEH2B MED1 PRCC TTC27 FUT8 DDX42 LYPLA2 RAD54L2 DDX5 GSR GAPVD1 RPP40 DNAJC11 UCHL5 USP13 HSPA5 PPP6C METTL13 PPA1 DCUN1D5 CDK6 LARP1 PHF3 DDA1 PSMG3 FKBP5 HP1BP3 ACSS2 PGM3 POP5 HMGCS1 LLPH RPP38 UBE4B INTS10 ARFGAP3 DBR1 CHTOP EIF3H RBM39 CLIP1 SBDS SUV39H2 DNM3 KHDRBS1 COPS4 SMC4 SNX27 PRPF4 STAT1 ACO2 COG2 SUPT6H GPS1 RPS12 PRPF38A NAT10 SOAT1 UPF1 STRN3 RSL1D1 HSPA4 PAFAH1B1 NARS1 SLC4A1AP ZNHIT6 LEO1 IGF2BP3 DCAF1 CTR9 PRDX4 CHTF18 RHOA IMPA1 PPIH PMM2 INTS15 SRSF6 GNL3 CLINT1 HTATSF1 PSPH UPRT RBMX2 AURKA POLR1B SAR1B UTP15 HTT INTS12 LMNB1 RTRAF TBL3 PYGL KYAT3 UTP11 PICALM SMARCAL1 IK DPY30 CASP3 PRDX6 EIF5A2 GOLGA3 TEX30 CDK7 BCAT1 PLCG2 TOR1AIP1 SRFBP1 DDX6 GEMIN5 NUP88 UTP6 PARN NCAPH2 WDR76 AARS1 RSRC2 CPSF3 SUGP1 CDK1 MOCS3 GPSM1 FKBP3 EIF3A PSMA5 POLR3F BMS1 TNPO1 RPL22 URB1 ALG2 PPIL2 SKIC3 EXOSC3 KHDC4 RWDD1 CHD1L PRDX3 DRG2 KPNA2 PRPF8 CACTIN RPL6 ACO1 HCFC2 EIF4A2 CMSS1 ETF1 PCF11 ACAP2 WDR48 CLIC2 SMC1B ARFIP1 SIRT6 ESCO2 TARDBP RUVBL1 BEND3 GRK2 GCLC EXOC1 TDP1 TMED10 FANCI SNRPA1 RSL24D1 MYEF2 CSE1L MED12 BCAS3 CLK4 TMA16 POLA1 VPS45 MAFK POLR2H ARNT MRPS5 VRK1 BRPF1 SNW1 PPIE MCM3 AKT3 AHCY TMEM214 USP7 SSR1 TUBB4B IWS1 STAMBPL1 TAF5 DDX46 DHCR24 NOP56 KIDINS220 TTI1 EIF2B1 ZNF639 AGPS EIF2B2 PDIA6 EIF2B4 NUFIP1 GNB1 REPS1 RPL30 PRKACB CLP1 PPM1G TRMT10A SFPQ TP53BP1 XPO5 RBM15 SEC24C CCT5 CLTC PUM1 RAD54L RAP1A NMD3 UBOX5 RPL15 RTCB PRKCD SRSF4 MAPK14 VPS4B ZFTRAF1 EXOSC7 PRKAR2A RPA3 UTP20 CMPK1 CNOT2 ORC5 MDN1 PTRH2 MVD PRPF6 ROCK1 EXOC4 CIRBP SCAPER CSNK2A1 NUP205 PCID2 CHORDC1 TIGAR SEPTIN5 NOL11 FANCB CPSF2 WDR77 ZC3HC1 HYOU1 VCPIP1 IPO7 MED30 PRPF18 RPRD1B PAAF1 TYMS CDC45 LPCAT3 TRIP13 CPSF4 TRIP12 CYP51A1 SETD7 BCAS2 ATP13A2 MPG EIF2A ZNF281 SAMM50 ACAT2 PEBP1 EIF3I BPNT1 DERL1 THAP11 HEATR5B PIK3R4 ATAD5 RRP15 MYCBP2 RBM14 PDCD6 SDAD1 HSP90AB1 MED27 DNAJA4 INTS1 GTF2B QDPR USP10 ZNF830 ANXA6 BUD23 CWC27 DHX36 CLASP1 ILRUN TBCD CORO1C RPS8 ALYREF PGM1 XRCC5 GOLM2 HMGCR MPHOSPH10 MGMT MDH1 EXOC2 TXNL1 UBA2 CWF19L1 TK1 NOL7 BID ACP1 PHF6 SLK NUP153 WARS1 CTCF NACC2 INTS9 RBM27 SPG21 DNAAF5 MYC RCL1 GGA2 ABCF3 TXNDC17 HK1 BANF1 RPS3 BUD31 STRIP2 PMS1 LSS REXO2 DAZAP1 ASAP1 ITSN2 NUDCD3 ABCD3 PLS3 EIF3L DNTTIP2 UBE2O PDPK1 VIM PREP CCDC137 SNX9 RPN1 CDC40 EIF2B3 SMNDC1 PTPN1 INPP5D CCT8 SRSF11 DNAJC17 PPP1R21 GEMIN2 MRE11 MPHOSPH6 STX7 DCAF13 RPS13 HAT1 TRMT2A POLD3 INPP5B DNAJC7 ANAPC2 TNPO3 MIB2 TKT HSPA8 IQGAP1 RACGAP1 ARF1 KDM5A SUGT1 THAP12 ARHGAP17 MIF SEC24D MTMR14 GPATCH11 GTF3C1 SSB EXOSC9 POLR1F ZZEF1 NEK9 ANKRD40 ACTR1A NBAS ASH2L RDX LDHB WDR18 IAH1 ARID4A GTF3A LEMD3 DIAPH2 RPL4 WAPL TOPBP1 TTC14 RPN2 SLTM NKRF COG3 MCM3AP TPI1 MPP1 CASP2 TRAP1 RAD50 HDHD3 EFTUD2 MTHFD1 PCM1 THRAP3 CISD2 ANAPC10 CKAP2 HNRNPA0 OGFOD1 RMND5A EIF3D THADA BZW2 BRF1 IDH1 CEBPZ RAB21 HSD17B7 STRAP PSMD5 LRPAP1 FADD RTF2 SPTLC2 RBBP5 ABCE1 TUBGCP3 DHX38 KDM3B MSN RPL13 VPS35 C11orf58 EXOSC1 DARS1 HNRNPU RRM2 NONO TALDO1 CAPZA2 EXOSC2 SNX6 MKLN1 VPS39 PPP2R5D CSNK2A2 LIN54 RRP12 MIOS IPO11 DDX41 PSMC6 RERE ELF1 PNN ORC2 USP16 COPE IKBKB ZNF384 RIF1 SRPK1 PFKL PDCD10 RPF1 OLA1 HGS IPO9 EIF4E SCLY ANKMY2 COMMD3 EXOSC8 MDH2 MORC3 MMS19 PPP1R8 ZPR1 MLH1 ERCC5 SNU13 USP47 TMCO1 CWF19L2 PGRMC2 KRR1 DDB2 BRCA1 MSH2 SCFD1 NOM1 MAPRE1 RNGTT SPTY2D1 NUP58 CLTCL1 SLC27A4 CCDC86 RPRD2 KIF15 UBE2E1 PPA2 AHSA1 PPM1A LANCL1 RPL8 PPP3CB SHCBP1 DCPS SREK1 TACC3 YEATS2 MAN2A1 TCF20 VAC14 VPS33B NT5C2 GDI2 CSRP1 RPL24 YAF2 GTF2F2 AP2A2 LRWD1 ATL2 PTGES3 PLRG1 SEC23B FAM120A VPS36 RANBP9 MYG1 VPS53 LUC7L3 AAAS ATP6V1B2 PPP2R2A EIF2S2 PSMC5 MORC2 PSME3IP1 ECD MACROH2A1 CACYBP CAPRIN1 SSU72 RRP7A AGFG1 AHCYL1 EBNA1BP2 ZNF207 USP4 EXOSC10 RBM22 GALE CAND1 N4BP1 CCNB2 DUS1L SRP54 TERF1 UBFD1 SMARCA5 RPUSD2 PSMB2 AP2B1 NCAPG FH KPNA3 LARP7 SLC1A4 SMC3 STRN NIBAN1 PNO1 NVL RBL1 TOMM34 SUZ12 SRI EPB41L2 TAF1A RFTN1 SHMT1 ORC1 DHX35 HPF1 ZNF512 PTPN6 INTS13 GTF3C3 GTPBP4 PPP4R3A ADH5 BLMH STT3A PDIA4 ABCF2 KLC4 CDC23 SNX3 UBP1 NUF2 SEPTIN2 ARMH3 C9orf78 RTF1 AKAP8 PI4KA NLE1 SURF2 POLR2C PHAX PCYT1A SEC23IP CSTF1 TCP1 UBE2H TLN2 FBXO3 GNE NOL6 SKIC2 GFPT1 YRDC ANXA11 RFC3 USP5 PHPT1 UTP3 ADK KPNA1 PDCD2 RFC2 ARGLU1 METTL16 SEC16A RSRC1 HELLS NSMAF FANCD2 ATP6V0D1 OSBPL10 GPALPP1 NELFB QRICH1 ABCC4 AP2S1 SEH1L RPS7 EDC3 BRAT1 GLE1 RBM19 OARD1 RBM34 ZBTB2 XPNPEP1 DPP9 INTS2 PSMB1 FCF1 CLASP2 LSG1 NRF1 ELP3 ALDH18A1 GABPB1 WDR75 BKGD EPC2 PSMA3 DHX15 BIRC5 CNBP ASNS SPTLC1 NOC2L EPS15 TMPO SACM1L CYRIB TMX3 FOXK1 TOP1 EIF4G1 LONP2 SMARCE1 HMBS RABL3 HSPA9 POLR1E NPM3 DNA2 LYAR CENPI CIAPIN1 PACSIN2 YTHDC1 CYB5A PDS5A MYBBP1A PSAT1 NCOA5 POP1 MELK
